Paper: PMC11050550
Source: Rummagene, which extracts columns of genes from supplementary tables. Genes are given as human symbols even where the study used another organism, and not in the table's order.

Column: ijms-25-04170.nxml-Table_2-Antigen
Genes (7): CA9, CD19, CD22, EGFR, ERBB2, FOLH1, TNFRSF8
